Paper: PMC6165768
Source: Rummagene, which extracts columns of genes from supplementary tables. Genes are given as human symbols even where the study used another organism, and not in the table's order.

Column: ijn-13-5799.nxml--Genes
Caption: in this experiment were synthesized by Sangon Biotech (Shanghai, China) and are listed in **Table 1**  Primer sequences for real-time quantitative PCRGAPDHIL-6IL-1βINF-γTNF-αiNOSIL-10ArginaseRUNX2COL1A1OCNOPNOsterixMyD88TICAM1TICAM2TGFβ1BMP2OSMVEGFCD31MMP9VEGFR1VEGFR2PDGFRαPDGFRβ
Genes (16): PECAM1, OSM, FLT1, IL10, COL1A1, BGLAP, MMP9, RUNX2, TICAM1, VEGFA, BMP2, TICAM2, SPP1, GAPDH, KDR, IL6
